Source: Rummagene, which extracts columns of genes from supplementary tables. Genes are given as human symbols even where the study used another organism, and not in the table's order.

Genes (21): ARSB BTN3A2 CNTN5 DAG1 ENPP2 FHIT GALNT2 GLO1 ITGA11 LTBP3 MAD1L1 MAPT MFGE8 NCAM1 NRP1 OSMR ROBO1 ROBO2 SORCS2 TNXB UNC5C
Column: mmc1.docx-1-Unnamed_7; mmc1.docx-2-Co-MORBID_TRAITS_5

Genes (6): BTN3A2 DAG1 FHIT LTBP3 NCAM1 TNXB
Column: mmc2.xlsx-Table_S13-Unnamed_2; mmc2.xlsx-Table_S14-Unnamed_1

Genes (5): DAG1 FHIT LTBP3 NCAM1 TNXB
Column: mmc2.xlsx-Table_S15-Unnamed_1

Paper: PMC11787470
